Paper: PMC3235131
Gene lists read by software from the paper's tables and supplementary files (Rummagene). Names were converted to human gene symbols, whatever the organism studied; row order is not kept.

Column: pone.0028530.s002.xls-BCL2_UPL_ASSAYS-HUGO
Caption: For the list of all primer and probe sequences used in this study, see **Table S1**  qPCR primer and UPL probe sequences used in this study. (XLS)  Click here for additional data file
Genes (44): BAD, BLK, POU5F1, BMF, TBXT, TBP, BAK1, TUBB3, GUSB, BNIP3, ACTB, BCL2L1, UBC, BCL2L2, SRP14, BIK, ATP5PF, GATA6, AFP, YWHAZ, SDHA, BAX, BECN1, BCL2L11, BCL2A1, MAP2, B2M, PGK1, SOX2, HRK, MCL1, NANOG, BBC3, OAZ1, GAPDH, RPL13A, PPIA, BID, PMAIP1, BOK, TP53, BCL2, MDM2, THAP11

Column: pone.0028530.s002.xls-BCL2_UPL_ASSAYS-ALIAS
Caption: For the list of all primer and probe sequences used in this study, see **Table S1**  qPCR primer and UPL probe sequences used in this study. (XLS)  Click here for additional data file
Genes (41): BAD, BCL2L2, GUSB, MAP2, BCL2, MDM2, POU5F1, UBC, TUBB3, GAPDH, HRK, THAP11, SOX2, GATA6, TBXT, BAK1, BMF, BIK, BID, AFP, NANOG, BBC3, TBP, PPIA, PGK1, BCL2L11, PMAIP1, BOK, TP53, MCL1, B2M, BAX, BNIP3, ATP5PF, ACTB, SDHA, YWHAZ, SRP14, OAZ1, RPL13A, BLK
